Paper: PMC11275440
Source: Rummagene, which extracts columns of genes from supplementary tables. Genes are given as human symbols even where the study used another organism, and not in the table's order.

Column: 41392_2024_Article_1868.nxml-Table_21-Cytokine
Genes (7): IL10, IL15, IL1B, IL2, IL6, TNF, VEGFA
